Paper: PMC7598941
Source: Rummagene, which extracts columns of genes from supplementary tables. Genes are given as human symbols even where the study used another organism, and not in the table's order.

Column: 41467_2020_18334_MOESM5_ESM.xlsx-Sheet1-Unnamed_12
Caption: Supplementary Data 2
Genes (32): KANK1, GSTCD, WDR72, BRWD3, PIAS1, AGER, DSP, GRIK2, RGN, C1GALT1, CMIP, ZNF157, GLI2, RIN3, SLITRK6, SEC63, GHRHR, CDK5RAP2, LRP1B, SLC9A7, ARHGEF38, ST3GAL1, HTR4, EEFSEC, RPS6KA2, THSD4, KCNJ16, GALNT18, FTO, HHIP, FAM13A, CFHR5

Column: 41467_2020_18334_MOESM7_ESM.xlsx-Sheet1-Unnamed_7
Caption: Supplementary Data 4
Genes (50): SLC14A2, ABHD12, PRDM11, AFAP1L1, WWOX, RALGPS2, ADRB2, MTCL1, MN1, GLIS3, THSD4, JMJD1C, MECOM, ZNF337, EML3, SH2B1, WWP2, ABLIM3, DNAH12, NOL4L, TSEN54, RBMS1, RAB5B, WNT3, CAMK2G, SEC24C, AP3B1, SUOX, RYR2, IGF2BP2, PPP6R2, LRMDA, HTR4, MSRB3, STN1, SLC2A12, SLMAP, JAZF1, MICAL3, MTHFSD, DHDDS, GSTCD, SKAP2, SUCLG2, PIK3C2B, LLGL2, QTRT1, DST, AHNAK, TNS1

Column: 41467_2020_18334_MOESM9_ESM.xlsx-Sheet1-Unnamed_7
Caption: Supplementary Data 6
Genes (73): TGFB2, DCAF8, CDC123, AFAP1, RARB, SNRPF, MGA, EFCAB5, HDC, SH3GL3, ARMC2, FAM13A, KCNQ5, LRP1, MFAP2, SPATS2L, NPNT, BCAS3, ASTN2, DSP, RASGEF1C, ITGA1, FAM227B, FGD6, NEXN, SLC1A2, DOCK9, DENND2D, MN1, ARHGEF17, PSMB3, FTO, C1GALT1, HMCN1, MET, HTRA1, CHRM3, LTBP4, BCHE, MMP15, SSH2, SPATA9, USP3, RPAP1, TSHZ3, CNTNAP2, PHF13, CPT1C, LOX, PTCH1, TEKT5, RASSF3, AGER, FRAS1, THSD4, PARD3, ZKSCAN1, RBMS3, CADPS, REC114, CFDP1, ADGRG6, ITGAV, HTR4, BTC, EEFSEC, MCM7, LMOD1, GLIS3, FAF1, ADAM19, SFTPD, CISD3

Column: 41467_2020_18334_MOESM10_ESM.xlsx-Sheet1-Unnamed_7
Caption: Supplementary Data 7
Genes (70): DSP, AIMP1, TESK2, EML4, NPNT, TOP2B, ABCB5, ABLIM3, EFCAB5, FGD6, FAM13A, TEAD1, RFX3, ADAMTSL3, CDC123, SPMIP8, THRA, RBMS3, GLIS3, TSPAN14, CCDC69, ZMIZ1, ID4, RNF220, SPATA9, MTCL1, ITGB8, ITGA1, ADGRG6, STN1, VGLL4, THSD4, LRMDA, SYN3, CACNA2D3, DMWD, CFDP1, MFHAS1, LINGO1, CHRNB4, CHRM3, TNS1, BTBD1, EEFSEC, SPPL2C, HTR4, MICAL3, CPSF2, ADAM19, PARVA, RARB, AGER, PAPPA, SLMAP, BTC, SFTPD, CDKAL1, MECOM, ZBTB38, ITPK1, MFAP2, RIN3, RREB1, DENND2D, ZKSCAN1, SH2D7, RRP15, CHRNA3, ASTN2, SYN2

Column: 41467_2020_18334_MOESM28_ESM.xlsx-Sheet1-Supplementary_Data_25_GWAS_candidate_gene_for_pLOF_analysis_of_FEV1_FVC
Caption: Supplementary Data 25
Genes (111): AFAP1, MMP15, GHRHR, SSH2, ADAM19, REC114, LMOD1, TGFBR3, C1GALT1, KCNJ3, COPS2, FAF1, LRP1, GLIS3, DCAF8, MGA, FAM227B, KCNS3, NEXN, RBMS3, PID1, KCNQ5, ST3GAL1, ITGA1, EEFSEC, ELAVL2, SPATA9, NPNT, FAM168A, SLITRK6, FGD6, CACNA2D3, SNRPF, NCR3, GALNT12, RPUSD4, USP3, ZNF462, RUNX2, VAPA, KCNE2, LYPLAL1, MN1, SMURF2, ZKSCAN1, JCAD, HLA-DQB1, PHF13, PSMB3, THSD4, MED15, PARD3, RASGEF1C, RPAP1, CHRM3, RARB, FRAS1, LTBP4, BTC, TMEM38B, DCBLD2, TEKT5, ARMC2, IGFBP5, CFDP1, SLC1A2, DENND2D, MYO16, PTCH1, GRIK2, ADGRG6, BMP4, CDC123, ATP2A3, ITGAV, HAUS4, SEC63, SPATS2L, BCAS3, CYFIP2, SFTPD, AEBP2, FGF18, PRSS23, NR4A2, KRTCAP2, PPP1R3B, HTR4, TGFB2, JMJD1C, DSP, SH3GL3, FAM13A, ARHGEF17, DOCK9, FTO, ASTN2, LOX, RASSF3, BCHE, HTRA1, NOL4L, LY86, MFAP2, IL33R, AGER, KLHL22, TSHZ3, GATA6, TET2, MET

Column: 41467_2020_18334_MOESM26_ESM.xlsx-Sheet1-Supplementary_Data_23_GWAS_candidate_gene_for_pLOF_analysis_of_FEV1
Caption: Supplementary Data 23
Genes (76): MN1, PIK3C2B, KCNJ16, RPUSD4, SUCLG2, ABLIM3, RAB5B, ADRB2, SLMAP, BRWD3, SLC14A2, MICAL3, GALNT18, MSRB3, STN1, DUSP10, DNAH12, RIN3, JAZF1, TBX5, TBX3, TSEN54, TRIP11, TNS1, RPS6KA2, MTHFSD, SEMA3D, THSD4, IFT54, ABHD12, MCL1, KANSL1, JMJD1C, RBMS1, TGFB2, TET2, SLC2A12, LRMDA, TNFSF13, CAMK2G, WWOX, KDR, HTR4, MECOM, EML3, ZNF337, TNFSF12, IVD, CDK5RAP2, WWP2, RALGPS2, NNT, GLIS3, PRSS23, PPP6R2, HLA-DQB1, GSTCD, IER5L, CTAGE1, MTCL1, SKAP2, SCARF2, IL27, QTRT1, IGF2BP2, VTA1, RBBP8, CABLES1, PITPNM3, SEC24C, WNT3, DEFB136, SLC2A4RG, SH3GL2, NOL4L, PRDM11

Column: 41467_2020_18334_MOESM11_ESM.xlsx-Sheet1-Unnamed_7
Caption: Supplementary Data 8
Genes (71): ZBTB38, ID4, MECOM, CHRNB4, AIMP1, EEFSEC, SYN2, CACNA2D3, SPPL2C, RBMS3, DMWD, FGD6, TSPAN14, RREB1, SFTPD, TOP2B, FAM13A, RARB, VGLL4, TESK2, ITGA1, GLIS3, ADGRG6, HTR4, EML4, ITGB8, CHRNA3, BTBD1, ADAMTSL3, MICAL3, DSP, EFCAB5, CFDP1, SPATA9, TNS1, LINGO1, TEAD1, MFAP2, CCDC69, BTC, CPSF2, CDC123, MFHAS1, RRP15, SH2D7, ABCB5, THSD4, ZKSCAN1, PAPPA, RFX3, NPNT, STN1, SPMIP8, DENND2D, ASTN2, ITPK1, SERPINA1, AGER, LRMDA, SYN3, CHRM3, RIN3, MTCL1, CDKAL1, SLMAP, ABLIM3, THRA, ADAM19, ZMIZ1, PARVA, RNF220

Column: 41467_2020_18334_MOESM23_ESM.xlsx-Sheet1-Unnamed_7
Caption: Supplementary Data 20
Genes (5): RGN, PRR18, MPC1, NDUFB11, USP11

Column: 41467_2020_18334_MOESM13_ESM.xlsx-Sheet1-Unnamed_12
Caption: Supplementary Data 10
Genes (22): WDR72, GLI2, CDK5RAP2, FTO, LRP1B, ZNF157, KANK1, RPS6KA2, SLITRK6, GRIK2, PIAS1, CFHR5, CMIP, ST3GAL1, BRWD3, SEC63, GALNT18, SLC9A7, C1GALT1, KCNJ16, GHRHR, RGN

Column: 41467_2020_18334_MOESM27_ESM.xlsx-Sheet1-Supplementary_Data_24_GWAS_candidate_gene_for_pLOF_analysis_of_FVC
Caption: Supplementary Data 24
Genes (94): EDAR, AP3B1, FOXP1, EFEMP1, HMGA1, KIAA2012, ETS1, LCT, ATAD2B, SPAG17, CHAC1, TBX3, WNT3, ALX1, IFT38, CRHR1, CLDN7, MCL1, ANKFN1, DCBLD2, HLX, DUSP10, BMF, DHDDS, DNLZ, MED1, RIN3, CDK12, ZFHX3, SEMA6D, IGFBP3, RSPO3, CMIP, ARL15, EYA2, NCOR1, PIAS1, CIB4, SLC2A4RG, RGN, RASSF9, RUNX2, ZNF157, FGF10, TENT4B, NR5A2, QSOX2, CDC5L, PKDCC, CENPW, CENPF, RMC1, PRDM11, CFHR5, DMRT2, KANK1, RDH14, HSD17B12, RSRC1, FBXL20, CRADD, CABLES1, BMP2, RYR2, SUCLG2, DDX5, SMARCA2, MYPN, AAGAB, UQCC1, COMTD1, RARB, TARS1, KCNK2, BMP6, DCC, SATB2, ASPSCR1, CEP83, AGMO, ASIC4, SQOR, MAB21L4, SLC9A7, WWOX, BOP1, GRIN2A, ZFP82, GLI2, VRTN, CCDC91, PMFBP1, SMAD3, FKBP4

Column: 41467_2020_18334_MOESM29_ESM.xlsx-Sheet1-Supplementary_Data_26_GWAS_candidate_gene_for_pLOF_analysis_of_COPD
Caption: Supplementary Data 26
Genes (99): DENND2D, TOP2B, SYN2, TEKT5, TSPAN14, FGD6, ARMC2, ITGA1, BTC, MTCL1, CFDP1, DMWD, ZKSCAN1, FSTL4, CHRNB4, EFCAB5, ZMIZ1, ITGB8, PPP1R3B, SYN3, TESK2, ADCY5, TNS1, SPATA9, ADGRG6, HTR4, ZBTB38, CCDC69, PARVA, MMP15, MECOM, LRMDA, RBMS3, CHRM3, LY86, ADAM19, TGFB2, VTA1, MFHAS1, STN1, DSP, FAM13A, CYFIP2, CDKAL1, SH2D7, SERPINA1, FGF18, HLA-DQB1, LYPLAL1, SFTPD, AGER, GALNT12, PID1, RFX3, ABLIM3, WDR72, TBX3, BTBD1, MICAL3, RREB1, NPNT, SLMAP, CPSF2, PSMB3, AMZ1, AIMP1, IER3, THSD4, ID4, EEFSEC, PRSS23, RARB, MFAP2, ASTN2, LINGO1, ELAVL2, TET2, KCNE2, CDC123, TEAD1, HSPA4, PAPPA, TXLNB, ITPK1, EML4, SNRPF, RNF220, BMP6, ABCB5, LRP1B, TNPO1, GLIS3, VGLL4, THRA, CACNA2D3, ADRB2, ADAMTSL3, RIN3, CHRNA3
